Paper: PMC13814806
Source: Rummagene, which extracts columns of genes from supplementary tables. Genes are given as human symbols even where the study used another organism, and not in the table's order.

Column: 41388_2026_4028_MOESM3_ESM.xlsx-p_0_05-Gene_Name; 41388_2026_4028_MOESM3_ESM.xlsx-p_0_05-Gene_Name_1
Genes (99): ABL1 AKT1 AKT1S1 AMBRA1 ANXA1 ATP5F1A AURKA BBC3 BRCA1 CA9 CD2 CD276 CD44 CDC6 CDH1 CDH3 CDT1 CHEK1 COPS5 DAPK1 DDR1 EEF2K EGFR ERBB2 ERCC5 ERRFI1 FOXM1 FRS2 G6PD GCLC GLI1 GLUD1 GSK3B HIF1A HSPB1 IGFBP3 INPP4B ITGA2 ITGB1 KDR L1CAM LCK LCN2 LYN MACC1 MCL1 MDK MDM2 MKNK1 MLH1 MMP14 MT-CO1 MTOR MUC1 NAPSA NOTCH1 NOTCH3 NR2F2 NRAS PAICS PARP1 PDCD4 PDPK1 PEA15 PIK3CA PIK3CB PKM POU5F1 PREX1 PRKCA PTEN PTK2 PTPRC PYGM RAD23A RAD50 RICTOR RPS6KB1 SDHA SIRPA SLC16A3 SLC1A5 SLFN11 SRC STMN1 SYK TNFRSF12A TRIM24 TRIM25 TSC1 TSC2 TWIST1 UBQLN4 WTAP XBP1 XRCC1 YAP1 YWHAB ZAP70

Column: 41388_2026_4028_MOESM3_ESM.xlsx-NormLinear-Unnamed_2
Genes (399): ABL1 ACLY ACSL1 ACSS2 ACTB ACVRL1 ADAR AKT1 AKT1S1 AKT2 ALKBH5 AMBRA1 ANXA1 ANXA7 AR ARAF ARHGAP45 ARID1A ASNS ATG3 ATG4B ATG5 ATG7 ATM ATP5F1A ATP5PD ATR ATRX AURKA AURKB AXL BABAM1 BAD BAK1 BAP1 BAX BBC3 BCL2 BCL2A1 BCL2L1 BCL2L11 BECN1 BID BIRC3 BRAF BRCA1 BRD4 CA9 CANX CASP3 CASP7 CASP8 CAV1 CCNB1 CCND1 CCND3 CCNE1 CD2 CD274 CD276 CD38 CD4 CD44 CD5 CD68 CD74 CDC25C CDC6 CDH1 CDH2 CDH3 CDK1 CDK9 CDKN1A CDKN1B CDKN2A CDT1 CENPA CGAS CHD1L CHEK1 CHEK2 CIITA CLDN7 COG3 COL6A1 COPS5 COX4I1 CRABP1 CRABP2 CREB1 CSK CTNNB1 DAPK1 DAPK2 DDB1 DDR1 DIABLO DLAT DNM1L DNMT1 DPP4 DUSP4 DUSP6 DVL3 DYRK1B E2F1 EEF2 EEF2K EGFR EIF2AK3 EIF4E EIF4EBP1 EIF4G1 ELK1 ENO1 ENO2 ENY2 EPHA2 ERBB2 ERBB3 ERCC1 ERCC4 ERCC5 ERRFI1 ESR1 ESRRA ETS1 FABP5 FANCD2 FASN FGF2 FN1 FOXM1 FOXO3 FRS2 FTO G6PD GAB2 GATA3 GATA6 GCLC GCLM GGPS1 GJA1 GLI1 GLI3 GLS GLUD1 GRB2 GRB7 GSK3B GYS1 GZMB H2AX H2BC3 H3-4 H3C1 HES1 HIF1A HK1 HK2 HLA-DQA1 HLA-DRA HNRNPK HSPA1A HSPA5 HSPA9 HSPB1 HSPD1 HUWE1 IDO1 IGF1R IGF2BP3 IGFBP2 IGFBP3 IL6 INPP4B INSR IRF1 IRF3 IRS1 IRS2 ITGA2 ITGB1 JAG1 JAK2 JUN KAT2A KDR KEAP1 KIT L1CAM LAD1 LCK LCN2 LDHA LIG4 LRP6 LYN MACC1 MAP2K1 MAP2K2 MAPK14 MAPK7 MAPK8 MAPK9 MAPT MCL1 MDK MDM2 MECOM MET METTL3 MFN1 MFN2 MIF MITF MKNK1 MLANA MLH1 MLKL MMP14 MMP2 MR1 MRAP MS4A1 MSH2 MSH6 MSI2 MT-CO1 MTOR MTSS1 MUC1 MYC MYH11 MYH9 NAPSA NDRG1 NDUFB4 NF2 NFE2L2 NKX2-1 NOTCH1 NOTCH3 NR2F2 NR3C1 NRAS NRG1 PAICS PAK1 PAK4 PARG PARK7 PARP1 PAX6 PAX8 PCNA PDCD1 PDCD4 PDHA1 PDK1 PDPK1 PEA15 PECAM1 PGM1 PGR PHGDH PHLPP1 PIK3CA PIK3CB PIK3R1 PKM PKMYT1 PLCG1 PLCG2 PLK1 PMEL PMS2 POLG POU5F1 PPIF PRC1 PREX1 PRKAA2 PRKAR1A PRKCA PRKCD PTCH1 PTEN PTGS2 PTK2 PTK2B PTPN11 PTPN12 PTPRC PXN PYGB PYGM RAB25 RAD17 RAD23A RAD50 RAD51 RAF1 RB1 RBBP8 RBM15 RELA RHEB RICTOR RIPK1 RIPK3 RPA2 RPS6 RPS6KA1 RPS6KB1 RPTOR RRM1 RRM2 SCD SDHA SDHB SERPINE1 SFRP1 SGK1 SGK3 SHC1 SIRPA SLC16A3 SLC1A5 SLFN11 SMAD1 SMAD3 SMAD4 SNAI1 SOD1 SOD2 SOX17 SOX2 SOX7 SRC SRSF1 STAT1 STAT3 STAT5A STING1 STMN1 SYK SYP TFAM TFRC TGM2 TIGAR TNFRSF12A TNFRSF4 TP53 TP53BP1 TRAP1 TRIM24 TRIM25 TRIM28 TRIP13 TSC1 TSC2 TUBA4A TUFM TWIST1 TYRO3 UBAC1 UBQLN4 ULK1 UQCRC2 UVRAG VASP VAV1 VCL VDAC1 VHL VTCN1 WEE1 WIPI1 WIPI2 WTAP WWTR1 XBP1 XIAP XPA XRCC1 YAP1 YBX1 YES1 YTHDF2 YTHDF3 YWHAB YWHAE YWHAZ ZAP70 ZEB1
